Paper: PMC7617894
Gene lists read by software from the paper's tables and supplementary files (Rummagene). Names were converted to human gene symbols, whatever the organism studied; row order is not kept.

Column: JNE-37-e70046.nxml-TABLE_1-Gene
Genes (5): TBP, RPL30, TET3, DNMT1, TET1
